Paper: PMC6221951
Gene lists read by software from the paper's tables and supplementary files (Rummagene). Names were converted to human gene symbols, whatever the organism studied; row order is not kept.

Column: Table_2.DOCX-0-Gene_symbol
Caption: our recently developed targeted gene panel for Vasculitis and AutoInflammation Panel (VIP) that contains **2**  Click here for additional data file
Genes (201): CTC1 SMAD3 NCF2 FGA WAS TGFBI POMP PIK3CD HPS6 NOD2 GUCY2C PYCARD NLRC4 PSMB9 APOA1 ACP5 TGFBR1 DNASE1L3 IL36RN STING1 LRBA ELN B2M USP18 IL10RA SCN9A LYZ PSMA3 NOTCH3 ICOS RANBP2 STK4 SKIC3 ELANE FERMT1 TNFRSF1A C5 SLC2A10 FBN2 LOX IKBKG RBCK1 LMNA FOXE3 COL7A1 TRIM28 VPS13B CASP8 BTK FBN1 APOC3 TGFB3 APP MYH11 APOE RAG1 LPIN2 CFI YY1AP1 OTULIN TGFB2 IRF8 RAB27A RNASEH2C HTR1A C1QA CTPS1 COL3A1 NF1 APOA2 RNASEH2B PSMB4 FASLG IL31RA MAT2A MEFV CBL BMPR2 APOC2 SERPING1 RHOD MBL2 ISG15 PTEN CD40LG COPA IL10 IL2RA ITGB2 SMAD4 LYST PIK3R1 SAMHD1 C1QC UNC13D MASP2 CBS ADAM17 NLRP7 HPS1 C2 DNASE1 MFAP5 CYBA DOCK8 AP1S3 C1QB BLOC1S6 AIRE PLOD1 TRNT1 SMAD2 EFEMP2 COL4A1 ACTA2 SLC7A7 STXBP2 SKIC2 MVK G6PC3 USB1 PSTPIP1 MYLK CARD14 FLNA DCLRE1C NRAS NLRP12 COL5A2 TGFBR2 C6 CASP10 DNASE2 C3 PRKG1 HPS4 C7 HFE MYD88 C9 MAGT1 CD70 PRKCD TREX1 NOTCH1 PRG4 TNFAIP3 CST3 FOXP3 WDR1 SH3BP2 GUCY1A1 IFNGR2 PLCG2 LACC1 GATA2 FAS CFHR5 XIAP TTR APOA4 SLC37A4 NLRP3 PSMB8 IFIH1 CORO1A LYN PRF1 C8B RNASEH2A SH2D1A CPT2 GLA TMEM107 GSN COL5A1 HTRA1 RET AP3B1 CFP OSMR IL1RN IFNGR1 TRAP1 C1R RASGRP1 IL10RB CFH NLRP6 SLC29A3 AICDA STX11 SKI ADAR TNFRSF11A NCF4 C8A RNF213 CYBB ADA2 NLRP1
